Gene lists read by software from the paper's tables and supplementary files (Rummagene). Names were converted to human gene symbols, whatever the organism studied; row order is not kept.

Genes (46): APP, ARHGAP15, BANK1, CACNA1C, CACNA2D3, CELSR1, CFAP299, CNTN5, COL22A1, CREB5, CSMD3, CTNND2, DPYD, EPHA6, EXOC4, GPC5, GRIN2B, GRM7, GRM8, HDAC4, IGSF21, KALRN, KCNMA1, KHDRBS2, LARS2, MAN1C1, MDGA2, MED12L, MEGF11, MICAL2, NEGR1, NPAS2, NTM, NTRK3, PLCL2, PLXNA4, PPFIA2, PTPRN2, RBMS3, RSRC1, SNCAIP, SNTG1, SORCS2, TBC1D5, TRAPPC9, VPS13B
Column: 13059_2025_3804_MOESM2_ESM.xlsx-Data_S3-Data_S3_Hypermutation_genes_list_of_dog

Genes (92): ADAMTSL1, AGBL1, AGBL4, ANKS1B, ASTN2, AUTS2, CACNA2D3, CADM2, CAMTA1, CCSER1, CDH13, CDH18, CNTN4, CNTN5, CNTNAP2, CSMD1, CSMD3, CTNNA2, CTNNA3, CTNND2, DAB1, DCC, DGKB, DLG2, DLGAP2, DPP10, DPP6, DSCAM, EPHA6, ERBB4, EYS, FHIT, GALNTL6, GPC5, GPC6, GRID2, GRIK2, GRM7, GRM8, HDAC9, INPP4B, KAZN, KCNIP4, KIAA1217, LINGO2, LRMDA, LRP1B, LRRC4C, LSAMP, MACROD2, MAGI2, NAALADL2, NCKAP5, NELL1, NKAIN2, NPAS3, NRG1, NRG3, NRXN1, NRXN3, NTM, OPCML, PARD3B, PCDH15, PCDH9, PDE4D, PRKG1, PRKN, PTPRD, PTPRN2, PTPRT, RABGAP1L, RARB, RBFOX1, ROBO1, ROBO2, RUNX1, SDK1, SGCZ, SNTG1, SOX5, SPAG16, TBC1D5, TENM2, TMEM132D, TRPM3, ULK4, WWOX, ZBTB20, ZFHX3, ZFPM2, ZNF385D
Column: 13059_2025_3804_MOESM2_ESM.xlsx-Data_S4-Data_S4_Hypermutation_genes_list_of_human

Paper: PMC12465969
